Paper: PMC12092585 (part 2 of 2)
Gene lists read by software from the paper's tables and supplementary files (Rummagene). Names were converted to human gene symbols, whatever the organism studied; row order is not kept.

Column: 41467_2025_59381_MOESM4_ESM.xlsx-sgC_vs_sgASH_FDR0_05_FC1_5_2661-Unnamed_8
Genes (1295): ULBP1 SPAG4 WIPF3 HELZ2 ITPKA BCL9L ATL3 SLC16A2 OSBPL3 IDS ADAMTS3 PRICKLE1 NME9 CYP2R1 TACSTD2 ADAMTS10 TFDP2 NRBF2 PLIN3 TTLL11 PDLIM4 OSGIN1 MIER2 BAZ2A SLIT1 IL17RC CNTN1 FBXO43 S100A16 ZNF776 KHDC1 VAV1 KLHL3 ZNG1A ZFP36 MXI1 PITPNM1 NLRC5 IMPA2 DNMT3A RAB3IL1 CHODL PID1 MACROD1 DRAM1 GPR173 ZNF613 LDB2 TAFA2 EVA1C ZNF780B DPYSL2 VAC14 NPW EYA2 MYO1F ABI3BP PSD4 BCL2A1 NOL3 IKBKG C3orf52 ANTXR2 CDK18 LRP2 DBN1 ZNF185 MAFF FOSL1 TCIRG1 PGCKA1 PHF21B PKIA RUFY3 ATP5F1E PRDM11 EVA1A MME LYSMD2 ARK2C TNS2 PLEK2 GPRASP3 SLC35F2 DNER ZNF639 SMOX SLC52A2 OAS3 NOL4L LTBP4 ABCC5 WNK4 GRB10 ZNF600 FAM13A KREMEN2 MAGT1 KCNG1 FAAP20 SENP2 GALNT9 FERMT1 NONO IGSF9B PIN4 VWCE CTNND2 GRAMD1B INAVA REEP1 CTSC SLC25A37 TLE6 NRP2 LTBP1 TBXAS1 HBEGF KRT75 LTBR IGFBP2 GPR85 ARID5B HTATIP2 GPR37 OXR1 PCDH15 TMC1 ZNF284 FLNC COL13A1 PLEC RBM43 PLD5 PODXL PLP2 SECTM1 ITGB4 AUTS2 DPYSL3 TRIM56 TBX2 CA9 IGF2 AK5 PRICKLE3 NUMBL CYB561 CCL28 MMP17 CD9 ZNF140 TLCD5 ADAMTS2 XKR4 AK7 PTPN3 SHANK1 FSCN1 CYYR1 TMT1B PPIF ZNF583 ATP6V0A1 GPC3 IGFBP3 GIPC3 CGAS ZNF268 TNRC6C PLEKHA2 NFIB STON2 EPHB6 ATP8B1 DMD TRIM36 ADGRV1 PKP1 CRIP2 SLC6A11 FCHO1 ARMH3 BIK IZUMO1 RHOBTB1 RGS3 TNFAIP8 PIK3R1 TRIM14 EMP2 SLC9A1 WNT9A RHEBL1 SEPTIN9 SPSB1 AOPEP TPD52L1 VAMP4 ACAP2 IL18 RALGDS FLRT3 HTR1E TRIM58 PLEKHN1 CABCOCO1 ADK LNX1 SAMD8 FCGRT CYP27B1 CYP27C1 BTC BAZ2B HUNK EPHX2 GRB7 RAD9A PLK2 CD274 BMAL2 TBC1D30 ZXDB TEX22 PRLR KLF14 TNFSF9 EBF3 HELB CMBL ALDH3B1 VEGFC ZNF586 ZNF808 LSAMP RARG FH NGEF PLPP4 CACNA1H PMM1 KALRN MYRF CHST8 TLR3 RALYL RASGRP3 KMO PCDHAC1 EEPD1 PIK3C2B IFI16 FAT3 ZNF532 CDYL2 SNAI2 TOP6BL TNK1 SAPCD2 NEXMIF ASPNAT COXFA4L2 UNKL MDK EPB41L4B KDM4B SLC16A9 CEMIP PAK2 PPL MIPOL1 AHNAK2 MECOM EMP1 SLC35E4 SHC4 TOX2 TWIST2 ONECUT3 CRABP2 KCNMA1 PCDHA8 CLDN4 RHBDF1 ZNF671 CNTN5 SLC12A8 PIANP MNT CACNB2 HDAC10 ARMCX4 NAALAD2 FAM43A NHSL2 HCN4 GPR146 CCDC89 NPPC MBP NEURL1 PPP2R2C AKAP12 RTN4RL2 LPXN TTYH3 ADAM12 SP100 SHC1 SYN2 MLH3 NRG2 MCC COTL1 NIPA1 CACNA1C TRIM67 SFN OSBPL5 FST HOOK2 RPL39L CNTNAP3B SYNJ2 NALF2 THBS1 TRANK1 VPS35L CIRBP PERM1 HMCN1 ELFN2 GPR19 TNFAIP6 PXDN TMC7 EMP3 GADL1 ARRB1 RAB26 SP140L MATN2 ANK3 SEC14L5 VSTM5 NDUFA12 SLC11A2 TENM4 MAGI1 SEMA6D FGFR4 HSPG2 SLITRK4 ST6GAL2 CENPVL3 SERTM1 FRMD4B IGFBP6 SDC1 UAP1L1 LCLAT1 GPRC5A DGKD UTS2B KCNK2 L3MBTL4 GPER1 CCNJL GNMT AMPD3 GRIA4 CHLSN STX1A ADGRG6 TMEM121 MT2A ZC4H2 ITGBL1 NRL ST6GAL1 ATXN7L1 EHBP1L1 ADGRF1 FXYD5 EPB41L3 ZC3HAV1L LRRC8D FGFR3 AXL LMO7 IL1RAP B4GALT4 AGTR1 NFE2L3 EXPH5 MTCL2 EYA1 GNG4 GLIPR1 CCN1 CIART PTK6 NCOA7 TUNAR PIDD1 FAM111B TCEA3 APCDD1 AGRN ZCCHC24 DNAH5 PLAT PHLDA2 PCYT1A ADCY7 SYT9 ZNF615 TEKT1 TRAF5 NAT14 NPTX1 ZNF585A RGS12 GBP1 ZBTB42 MAP6 FAM81A ANXA10 PLXNA2 KIRREL1 RTKN2 NFATC2 CAV1 COL12A1 MLPH ZNF496 TMTC4 ARHGAP45 PCDH1 KISS1R BCAR3 UNC5D UNC5A CPA6 FKBP11 RASSF5 HS3ST5 NEDD4 TRIM38 NDRG1 ADA CDK20 SEMA4D BNC2 MAST1 PRKG2 BMP2 CPAMD8 CXCL2 BMP3 NIM1K JAKMIP3 GUCY1A1 TMEM14A JAK3 CAPN5 CPNE7 EPDR1 CGREF1 CHST1 RLIM ABLIM1 CORIN KCNJ12 EHD1 NKX2-5 SLC43A1 LMF1 ICAM1 SPOCD1 ERAP2 RNF169 SERINC5 HNF4G LRRC20 ADAMTSL4 PYDC1 ATP2B4 SOCS1 CSMD2 DTX4 CCDC149 AQP11 TUSC3 BEX2 TRABD2A FUCA2 NPFFR2 CHST14 GSTM2 ACER3 KIAA1549L ARHGEF37 RNF220 MTMR11 MGLL CAMK2B TLR2 CDH6 ADRB2 EFEMP2 ADCK5 RIN2 ZSWIM8 ZNF33A KCNA3 IGF2BP3 CCDC181 SLC25A53 FRK ANXA7 ESRRB XXYLT1 CCDC3 PTPDC1 PRR16 WNT10B ZNF610 CMIP HOPX ERCC6 NR4A1 IFI30 LPAR6 ZNF385D SH3GL2 ABLIM3 MCTP1 NT5E ARAP3 VCL NKAIN1 ABCC3 RAP1GAP2 HMSD CDK1 MAFK LDAH IL31RA SYT12 SNAP47 LAMA4 LRRC8C ZNF665 TTLL3 SBNO2 CCDC68 P4HA1 OCIAD2 GLRX IQCJ-SCHIP1 IRF9 CENPV IFIT3 TRPM4 HTR7 CYP26A1 PTGES RAB27B METTL27 GMPR NCOR2 FBLIM1 SLC25A43 MTSS2 CLDN23 MAL2 GAS2L1 TPM4 CSTF2T ANKRD33B BCL3 ARHGAP22 RUNX1 USP44 CTHRC1 SKOR1 TNC NAV3 SULF2 PLD1 SUSD3 NPR3 HPSE DGAT1 CARMIL1 MPZL3 BIRC3 TET3 CXCL6 SLC25A42 ME3 ADGRB2 MYO10 FBXL16 UBE2L6 PAM ADGRE5 KRT19 SH3PXD2A HMOX1 CLMP SMTNL2 LIMA1 BEGAIN PXN CDH11 MAP7D3 DNAJC22 GARNL3 GCNT2 RASSF6 SHROOM3 PLEKHG5 PLXNB3 PHACTR2 ZNF467 C14orf132 H4C4 CCDC69 MICAL1 ARTN RGS10 SAMD1 HRH1 RAB20 CXCL3 ALDH2 ESM1 LURAP1L CEP170B ANKRD29 IKBKE TOR4A KLHDC9 LDLRAD3 CFAP300 TBC1D1 CDCP1 PRELID3A CCND1 IL15 QRFPR GEM S100A11 PHLDB1 LGALS3BP C1QL4 TACC2 KCNMB2 RHBDF2 RPS4X SIPA1 AIFM2 ZMIZ1 TMOD1 RAET1L FEZ2 ADAMTS15 PLCB3 ASAP1 ADAM15 ZNF256 SYN3 C8orf58 C4orf51 PTHLH TMEM171 RGS16 PTPRO QDPR FZD9 EMILIN2 ANO4 C1orf216 CLCN3 LPIN2 ZNF155 MKRN3 SSBP4 BEX4 BNC1 GNG2 LAP3 EDA2R SLC9A2 ZNF441 EGR2 HDAC9 SQOR CNNM1 ZNF736 ARHGAP31 PCDHB2 GPR39 AFAP1L1 KCNIP2 OSR1 CLMB A4GALT CHCHD1 NET1 ZFP90 TMEM92 TAGLN3 HNMT COL6A1 CHST3 RHOD HSD17B2 FOXN3 TRNP1 SYT17 CDC25B STING1 SERPINB5 CRYBG2 TGFB3 SEC14L2 INF2 SYT7 NEDD4L KCNQ2 PLCXD3 AARSD1 GJB3 PI3 LRRFIP1 PRSS3 EEF1A2 F11R CASP8 PSD3 BRSK2 TMEM229B TXNIP FGF5 ABCB6 PDE4A PFKFB4 PLSCR1 ADORA2A LTBP3 TRIM44 SIDT1 PARP10 DNAH12 RAB32 PARP12 XYLT1 ZNF83 PLCG2 GNPDA1 FAM131C SNU13 SYT5 ZNF160 SNAI1 AGMAT GPD2 DDX60L NUAK1 GRM8 GAL WHRN ZNF695 NAALADL2 MAGED1 SEMA7A C19orf33 MFSD2A MCAM DIXDC1 GRIA3 ADAMTSL1 KIAA0040 MX1 FGF13 RAC2 ISOC2 SLC45A3 TRAM1L1 PLOD2 TMEM9 GASK1A IRF8 MCTP2 SH2D4A C2CD2 GSE1 TAF3 ADSS1 TTLL12 STAC TRIM5 BEX3 ZFP1 LGALS3 MAN2B2 BTN3A3 CPQ KLF4 KYNU SLC2A6 SAMD11 GLIS1 TMEM178B ADGRE2 ZXDA HAS3 SCARA3 PRDM8 ARL14 EFNB3 EPHB2 CCNI2 TENT5B LIMK1 RASL11A TPD52 PTK2B SRPK2 LFNG CRTAC1 WNT5A LMNA HSPB1 LCP1 HEG1 NHERF2 SLC2A4RG NREP IGSF11 ARRDC2 NBL1 MCF2L2 PWWP2B CHFR CAMK2G NUDT8 PITX2 DYSF CYP2J2 PAQR7 WNT7B PLK3 EGFR SPSB4 CPZ PRAG1 IQSEC2 NUDT7 SLC25A25 GNG11 DACH2 ZNF462 NEIL2 PKP3 JMJD1C RIGI RAB39B DOCK10 TNIP1 SAMD4A KRT8 CAMK2N2 PHF6 FADS3 SNORC GCHFR NFIC LPAR2 ZNF91 PTGER1 CD70 ELMOD1 CES3 SCNN1A EGLN3 MFHAS1 PTGER4 LONRF3 ARHGAP24 SPON1 ABTB2 MRPL34 ETV5 CD320 PROCR FOXL1 HTT PLPPR2 IGSF9 TRERF1 TLL2 ZNF658 LOXL2 IL22RA1 RHOF TMEM154 IRS1 ZBTB40 B3GNT3 H2AJ GPR153 LHB QTMAN KATNAL2 CADPS KCP SLC7A8 PTCHD1 CNTRL FRMD4A ZNF334 BANK1 AFG3L2 KIAA1217 PAX9 RGS2 DNAJC12 CDC42BPB PLAAT1 LEKR1 KDM2A NES PLCH1 FOXA2 ZNF266 CREG2 KLHL35 ENPP5 EFNA1 NR1D1 PRELID2 RAB3D NR2F6 METTL13 LAMA5 RELN CPT1A SLC35D2 ANXA3 ANXA1 EPAS1 PLAU IFIT2 SMCO4 ESRRG RGS17 CD59 MICAL2 ANGPTL4 PCGF6 RASSF9 DYNC1I1 TIMP2 HSPB8 RHBDD1 C11orf97 SLC12A6 TNS3 BHLHE23 IL12A ARSJ ATP2A3 GIPR BDNF RCAN1 RASA3 TSPO CDH23 RNF144B DPY19L2 SLC68A1 TDRP CREB5 SLC8A3 ARHGAP6 ZNF254 GRAMD2B TJP2 PALMD MB21D2 SMIM3 PPARGC1A MGST1 TMBIM1 PCDHA4 CASP4 BARX2 LEPR EPCAM ABTB3 ZNF483 SLC2A3 ARHGAP32 NUPR1 RNF24 TNK2 CDKN2D MALL HOXB9 ACP7 TNFRSF1A FOS KIF1A EPHB3 GBP3 GADD45B S1PR5 TMEM63C PLXNC1 MYOF PRKG1 LGALS1 NUAK2 ZNF239 H4C12 KCNK10 PHC2 RGS4 ASCL5 MLKL NANOS3 SLC8B1 GALNT5 MMP2 TRABD MMP14 AKAP7 CXCL1 PRRG4 PBDC1 CLCN5 NIBAN2 MISP SMAGP PIM2 NDRG3 ZNF264 NALCN SLC37A2 ADAM19 TICAM1 COL8A1 SDR16C5 RIPK4 PRKCG CYP2S1 PTGR1 ZNF329 B4GALNT1 PLAAT3 MAPK11 GSPT2 PCDHB1 HYLS1 ARHGEF17 ANKRD28 ZNF469 IGF2BP2 SHC3 RERE ADORA2B KCTD8 EIF1 TYSND1 FRMD3 SCCPDH ZNF492 PIP4P2 CTSZ LAMB3 BIN1 KIFC3 DPYD CNN2 PLEKHG3 SEMA3E KANK2 TCEAL9 TCEAL8 KCNN2 MET ANXA2 ZNF331 GABRG3 SLC16A7 CDH7 GMIP NFKBIA GPR135 SYTL4 ITPR3 CYP46A1 DENND11 CCDC9B EML1 LIPG SHFL ITPKB GINS2 CA12 SH2B3 STK38L PKIB DAGLA DUSP2 PPARG CD24 METRN PRKAG2 CECR2 KCNH8 ENTREP1 ARHGEF4 SLC27A1 DIP2B LAMP3 SHISA5 RHOC CEBPD EIF2AK4 IGFBP4 CARMIL2 SHISA3 MATK NMI CDH24 OAF ANKRD63 HAPLN1 TNNT1 MXRA8 PCDH18 EVPL LPAR1 FAM199X AGAP3 PIF1 TPK1 ZFPM2 PLA2R1 NPEPL1 TMCO4 TACR1 TGFA PALM2AKAP2 CREBZF NKX2-8 DYNC1H1 SCRT1 NOG KAT6B BRSK1 CUX2 WNT7A SPEG RIMKLB RIPOR2 TMEM156 MAST3 SLC25A48 LARGE2 SAMD5 GRIP1 CALD1 LRATD1 PTPN14 NT5C3A SLC16A3 ELAVL2 GPRC5C ANK2 B3GNT5 RET BTNL9 ELF1 SDSL ZFYVE28 USP13 FAM131A HLCS PDZD2 PRDM1 PDE4D STMN3 CDC6 LRRCC1 ALDH1A3 ZNF217 PARP14 KCNK1 CSRNP3 ARAP1 NDST3 CARD6 ARPP21 KANK1 LAMA1 ARMCX6 DNAAF11 LIMCH1 SP110 PDIA5 MAP2 TMEM255A TEAD4 CLDN3 CAPN2 SPTSSB SFRP5 FRMD8 UNC93B1 GPC1 VGF PIP5K1B SPIN3 CTSB COL9A2 TMEM244 PIGZ FAM110C COMTD1 SYTL1 VEPH1 SH2D3A MXD3 ALK CPED1 CNOT12 FRRS1 FOXN4 DLGAP4 GPRC5B EDA DMRTA1 MSN TSPAN9 EPOR C1QTNF1 IL20RA PTGFR CC2D2A NTSR1 MRGBP AMOTL2 RGMA P2RY1 NKRF CEMIP2 ADD2 RAMP1 PRKCB TFRC RBMX2 APOL6 AREG CDA NFIX SLC22A3 SYNPO POLR3A MELTF SCNN1G E2F6 AP3B2 ACSS2 ZNF846 CACNB3 ARRDC4 GPR158 CELF2 C6orf141 POU2F2 CCSER1 TIAM1 STX1B DPP7 NRP1 TUB CDH12 PTN

Column: 41467_2025_59381_MOESM5_ESM.xlsx-Supplementary_Table_3_Differen-Unnamed_8
Genes (1458): ZBBX SLC35D2 IGFN1 CD24 ART4 GATM NETO1 NPIPB4 PCDHGC5 SAMD3 SIGLEC14 TNFRSF10A DYNC1H1 TNNI1 GRIA4 SERPINE2 KLHL6 ZNF185 SLC22A3 HSH2D FOS PRKAR1B TACC1 SNX20 LAMP3 YIPF7 PFKFB2 FABP9 CYP24A1 MLH3 GLIS3 GLDN BATF2 NRN1 NDRG1 KLHL24 ATP8B4 SGMS1 CLEC17A TFPI WWTR1 HTR3E SEMA5B TRIM58 MS4A4E MASP1 MMRN2 SAMD5 KCNJ1 PALM2AKAP2 RPS6KA1 VCAM1 EXPH5 IL13RA2 ZNF730 TNFAIP6 REP15 CAPRIN2 NT5C1B PTPN2 SLC1A3 TCEAL1 LRRC38 HACD2 FBLIM1 PCDHB8 SDR16C5 AQP4 CWH43 PLG GPR132 TMEM26 TST SLCO1A2 HS3ST1 TPK1 CCDC69 TYK2 WDFY4 ONECUT3 SLC16A9 WWOX DGKB ATL3 SFXN2 EVA1A SPINK9 ABI3BP CACNG5 MOCOS TLR4 NPEPL1 XPNPEP3 PPIP5K2 ESYT3 SLC22A16 CPNE7 OR52A1 ADAMTS3 LGALS3 DHRS9 XDH KCNJ8 GRM5 EHF SULF2 CTSF HMGA2 KRT77 FBXL6 PLEKHH2 GK SLCO4A1 ADAM19 SOCS7 DOCK6 CA8 ANKRD45 DNAH12 OTX2 REEP3 SLCO1B3-SLCO1B7 SLC22A1 LAMB1 WASHC1 KCNMA1 ARMCX5 NLRP3 SLC25A37 FPR1 UPK1B DTX3L ZNF711 CLIP2 PRKN SLC7A8 PLAUR SDK1 VWA5A BCL3 KLC4 SUN3 CLDN14 SCRT1 CMPK2 SLC12A8 PKIA TMEM132A TNFAIP2 AP3M1 OR56A4 RHOBTB3 TTLL2 C2CD2 CIMIP6 LPP IMPA2 DGAT2 CFTR APRT PCK1 MYH15 MYOM2 SLFN5 PLEK2 SLC43A3 FAM24B BOP1 PTPRE DBNDD1 IL1B MCC PARP14 OIT3 SIRPB1 PXDN CRTAM ELFN1 UBASH3B KRT75 THEM6 MMRN1 ACRBP TRIM48 SH3TC1 ALG13 MATK ZNF723 FMR1 ARGFX IL1RAP C8orf58 IFITM10 DTX4 TMEM106C ANXA3 ZNF208 ADPRH ARID5B DEF8 ITGA2 FLG TRIM38 MYOCOS HMGN5 FBXW9 UNC93A PRSS3 NIPAL4 SNAI2 TCF23 VNN1 ZNF672 TBK1 PJA1 PDLIM4 TGM2 HAAO ERGIC2 FAM111B POPDC2 SNX18 CPB1 TGFA FMO5 CD44 FAM111A TMEM52B EHBP1L1 PLAAT4 ABCG8 MS4A7 PRR23A SFTPD FOXP3 SSR4 CUZD1 SH2D1B HPSE SMAD3 GPC3 EN2 TMEM212 PDE6B ESRP2 P2RY2 FBN3 OR6Y1 STPG4 COX4I2 VAMP8 PARP15 LIPG GJA1 SLA HNMT TBATA NOL4L TMEM184A PMP22 P3R3URF-PIK3R3 HTATSF1 KIRREL1 IDO1 SERINC5 OSMR CNTNAP3B SETSIP DPYSL3 FHL1 PC TASOR2 ARHGAP29 MIPOL1 SHANK1 LTBR DUSP6 OR1A1 DGAT1 CCR2 ZNF331 MBNL1 THBS2 SMCO2 CNR1 HTRA3 NR5A1 RBMS1 PAK2 BHLHE41 NMNAT3 FSCN1 C1orf105 NAV3 CDH7 FOSL1 ZNF496 OR2L5 RTL3 FAM47C SP100 ZNF99 SHF CTSZ DOCK10 ADAM32 SLC35F2 GZMA ZFPM2 ZNF737 SLC1A6 RADX SLC16A7 ENKD1 AQP8 ZBP1 GCSAML AK9 WNT9A CD180 IGSF11 VDR BNC2 ZNF700 PDE7B LPAR1 PEG3 ADGRG6 ZNF610 RASSF8 DNAH5 YAP1 ASNS SLC17A6 FSTL1 RPE65 TNNT2 CSF1 EFR3B FIG4 PDE3A EYS SYNPO2L OR5A1 LTBP1 RNMT CSGALNACT1 LAMA4 S100A10 ADCY8 BEX3 NOD2 GPAT3 GDF15 PALMD HCLS1 RAC2 ZNF415 RHOF BIRC3 SCML4 TNS3 PARP9 CACNA1S PLEKHG5 PRR27 SCIN RP1 LPIN2 NRG1 RCN3 FOSL2 KANK2 TCEAL8 TMEM273 AKAP4 CD109 COLEC10 PAX8 CFAP91 SPATA2L CHST13 VEPH1 NKX6-2 SRC KIF25 CARMIL2 ROPN1 PRIM1 ZNF586 CC2D2A CD48 DSC2 SLC52A2 LDLRAD4 ITPKB IL19 SOX13 TAS1R1 TM4SF18 C10orf53 IGSF10 IGFBP4 ZNF254 F11R ZNF160 NOX4 ETS1 ROBO2 KNG1 HSPG2 FSHR ZNF761 LENG8 EPAS1 CTBP1 SYT5 RPS24 TUBB8B ZNF84 NEU2 DUOX1 KCNMB2 ZNF268 PEX5L PFN4 SULT1E1 LASP1 MMP2 CCL28 POLR3G TCEAL6 DHRS3 ZC3H12C KIAA1217 BDKRB1 PRDM1 PTPRN2 TBCCD1 KIF1A LIF ZNF528 ZNF558 GPRC6A ILDR1 NBPF9 ODF1 ANKRD30A FAM114A1 INMT MNX1 ARHGAP24 SPATA31H1 SNX19 FCAMR ZIC4 FRMD6 PCDHGB7 S100A11 ASAH2 LFNG SIGLEC8 B3GNT6 S100A6 GBE1 FADS6 TFDP2 PLEKHG6 PHLDB2 PTPRT ALLC REG4 B3GNT5 CELA2A LSAMP BORCS6 AHNAK METTL9 CD70 THNSL2 MAFG SFMBT2 CRYZ SCGB1D1 LRRC74B CRIP2 AHNAK2 MAP4K4 NRXN1 EPHB2 MYO7A HNF4G SLC25A45 RNF144A TRIB2 CCDC68 APCDD1L TENM4 ATP6AP2 CLMP LIPM NT5E CLEC4C HBP1 PKMYT1 TTN PLET1 PLPPR2 ABCC5 INAVA CASR CD9 TFPI2 EMP1 SNTG2 SLC66A3 STC1 FAM135B RAP1GAP2 GNGT2 ARHGAP28 CLEC7A CLDN1 ESM1 RASL11B DHTKD1 RHOD ACER3 ANKRD30B OR10K1 CCDC190 SDC1 GRIK2 CD3E INHBA MKRN3 POTEB3 DOCK4 SMAGP PDLIM5 COL6A2 UTS2B TRDN OR8D4 LRRC52 CAMK1G HIVEP2 LONRF2 NFASC PPFIBP1 SERPINI2 ADCYAP1R1 ARHGDIB LIPH SLC9C2 ITGA5 DCC TBXAS1 PLCXD3 DRGX ANKRD62 RIGI UNC5CL NME8 KHDC1L CP MYOF KCNK9 KIF21B ACVRL1 PDGFRB CXCL8 OR2AP1 NCKAP5L SLC68A1 KIAA1549L PTPRM SEMA6D HAS2 FAM153A NRG2 IGF2BP2 TNFAIP3 CAPN5 LHCGR CAMK2G IL24 ETV4 IL20RA CD274 SPRY4 RFPL4AL1 TAGAP DDX53 PRDM8 LIN7A ATP13A5 KRT19 SOCS3 TRAF3 NKAIN2 CRYBG1 CCDC141 VIL1 GCKR MAL2 CDH11 OR10R2 CCKBR CSTA NTM CEP15 NAALADL2 EDIL3 KHDC1 FAM131A DACT2 SCX LPIN1 CD86 MS4A13 RTL1 BACE2 NRARP FABP6 C1QTNF8 ARSJ CST11 ASPH SOCS6 SPSB1 EOLA1 SPRED2 AIFM2 AREG PECAM1 MYLK MATN3 ZNF43 RALYL CA2 NMBR GP5 SLC45A2 OPLAH OCIAD2 UBL4A MS4A3 RHD TMEM196 ALDH1A3 TTC6 GCG DENND2A SLC22A17 TRAF3IP3 ZNF217 OR3A2 NRBF2 TRIM60 HPCAL1 WDR72 BCL2L1 TMPRSS3 MPL SH3TC2 LPXN FER1L6 ARHGAP31 DOCK2 MSANTD3 SLCO1C1 CARD11 VEGFC SPINK13 NEDD4 PLEKHA6 GPR85 BAG1 PSMD5 ST3GAL1 CCR6 LTB4R NWD1 SPINK1 RGS4 PPP1R36 FCRL2 MST1R MROH9 PKP3 TM4SF4 TMC7 SERPINB11 SNRPN HSD11B1 TM4SF19 LDHAL6B IQCJ SAMD9 FOXO3B ADCY7 TWNK ACOD1 NAV2 SEMA7A ZBTB35 PNPLA6 ABLIM3 OAS1 ALCAM NPR3 AKAP12 ADGRE5 LRATD2 CACNA1A SLC52A3 UNC5D HSPA2 MUC16 CTNNA3 ITGBL1 SEMA4B PSD EPCAM APBB2 TRANK1 USP13 HRG TMEM45B RAB27B ROS1 KCNA2 SEMA5A TMEM221 ARHGEF5 BMAL2 HOXB9 PBDC1 DDIT4 MSANTD1 C1QTNF7 TRIM5 FNDC1 ADK SPTSSB TG LY96 DIP2B KCNS1 TNFRSF25 KLHL35 TGFB3 LOXL2 OR14L1 TNFSF4 KCNK12 ZNF347 KCNK2 DNAH8 CDH23 E2F4 MYO9B SNAI1 FGF1 PRKG1 SCNN1G TICAM1 FANCF MCTP1 OR2AJ1 PPP2R2C TCIRG1 CCDC9B SRGAP1 TNIP1 APCDD1 PPARG KCNK4 ANXA7 BEX4 ERVMER34-1 TIAM2 PKP1 C3 CA12 ZNF564 SLC14A1 VSNL1 SMOC2 SDC4 TES FASLG BEGAIN SLC27A6 TM4SF1 OR2L3 HPS6 ADCY5 MAP4K3 PRR13 MYT1L KLF5 IL31RA PLEKHG3 CEP55 SMTNL1 IGSF6 SPARC EGFR RPL10 NPR1 SCN8A MLKL TTLL11 PLEC MEIG1 MILR1 CCDC27 DPP4 SIM2 ST14 PDE1B NEDD4L SH3YL1 LYSMD2 GPRC5C IPCEF1 NPY2R LDB2 MPP1 YDJC PIK3C2B TRIM61 FAM110C DCBLD2 SPEGNB RIN2 CIMIP5 PLIN5 USP6NL TPRG1 LRP8 PTPN3 DDO POU2AF3 OR1L6 LRATD1 SORBS3 STATH HOOK1 TNFSF18 FERMT1 ZNF726 SPINT1 OLR1 C6 ZNF718 GFPT2 PHC2 ZCCHC24 GLRX ZNF544 IL4R ANGPTL8 ITK GPR83 COX7B2 CCND2 PTCHD1 ANXA11 L3MBTL4 MGLL SLC22A12 LRRTM3 ROBO4 TPTE PTX3 VNN2 KIAA0040 ZNF93 AMPD3 TSGA13 C14orf39 SI MET NOTCH2NLR ITGA3 FNDC3B P2RX5 ETV1 PACRG HOXB5 TAGLN3 DKK1 SYNPO CD33 NFKBIZ FDCSP CHAT DAAM2 BDKRB2 KCNMB3 CD80 ZNF467 SLC6A15 JAG1 HSD17B2 CCDC85A IGFBP3 CYB5R2 CCDC195 TRIM29 DGKG ERRFI1 PIEZO2 SLC38A5 FUT8 CAPN2 MGST1 FABP12 PLSCR2 LAMA5 UPP1 CLU ZIM2 MMP1 ASAP2 SERPINB2 AGR2 KYNU SLC45A4 STRIP2 NLRP12 DIXDC1 LCP1 ATG9B CPT1A ESPN DIRAS2 SERPINB10 OPRM1 TLR10 ZNF595 S100A2 DUSP5 SLC22A2 CD59 CDKL4 SPIRE1 VWA5B2 OR5K4 SSX3 CAV1 PCGF5 BCAR3 PTHLH SPATS2L ADGRF1 ADAMTS15 SUN5 HBEGF A1CF KCNK18 GLI1 TPD52 LRMDA CR1L GBP1 DLGAP4 PHLDA1 TMEM156 PLK2 LSG1 CYP4F2 ITPR3 DDX60L AGBL5 RAPGEF3 SYNE3 PIK3R3 SQOR CDK5R1 OXLD1 LBH NMI DLX5 OR51A7 IL18 CTSC FAM162B OR52N4 OR9Q2 ETV5 FBXO40 TCN1 LPA TNNT3 MPRIP OSBPL5 NFATC2 CCNJL SLAIN1 QNG1 AFAP1 HSF1 ZNF880 PLIN3 SMTN DUSP4 CLDN6 SHFL FCMR ZNF462 HBD CASP5 HS3ST5 NBPF26 ADAM29 P3H2 CR1 LAD1 RGS17 EGFLAM SORL1 MAGT1 GPR156 CNDP1 ACSS2 SEPTIN10 ID4 GSDME SYNE2 RIN1 MAP7D3 NCEH1 HSPA6 SH2D4A ZNF469 MOK RAB5C ANXA10 DUOX2 CD244 PXN ANXA2 THBS1 DCDC2C FRRS1 ZNF835 TDRP FTH1 SMOX HMSD MAST4 CACNA1G IFRD1 ARRB1 S100A16 ERLIN1 SOX30 PLEKHA2 LAMB3 GDI1 NQO1 COL5A2 MROH1 COG7 MAB21L3 ZNF665 HTR4 CSRP1 FAM162A NRIP1 TRIO IL6R SNURF RHOC ZNF33A SERPINB5 HSD17B1 CLDN5 CLCN1 CRABP2 ZNF90 STRADA LOX RBP1 ZNF671 MYC ZFAT B4GALT6 FCGR2A ZNF808 AOX1 MUC15 ZNF365 SLC22A11 ECE2 ITGB2 MLH1 ESR1 TACC2 KMO ANGPTL4 CDC42BPB PLAC9 PDE4C MTSS2 GALNT14 ZNF667 NKX2-6 FADS2 PDIA5 FBLN5 OR4N2 SLC4A8 TNNT1 SP140L CLEC2B LGSN TPM4 CPAMD8 CDCP1 KALRN HSPB1 NTSR1 IFI44 NPTX1 PARP12 NPAS2 TFAP2A FYB1 ZNF532 GSK3B NRP2 FAR2 C10orf71 SMIM3 CEP126 ANK3 TBX3 UBE2L6 CLMB ST6GAL1 ZMIZ1 ST3GAL6 ZNF534 EIF4G1 NAT2 NR5A2 HOMER3 TBXT BCL6 DKK4 ARAP3 CGAS MMP14 HECTD2 COTL1 MC2R IRX1 P4HA2 CHRD PPIF PIGT BRI3BP ESYT2 CIMIP1 DGKA CLCF1 RAP1B RAMP1 TMC1 ACTN1 GPR173 CSMD2 FAM199X STMN2 GTF2H3 GABRG3 BCL9L CNTNAP3 GPRC5A CNNM1 PRAG1 MS4A4A KLHL5 POU2F2 PCDHGB2 C5orf46 GLDC EPHA2 PCDHGA6 STING1 SGK1 ANAPC5 ICAM1 ACSBG2 FCGR3A RFFL TUBGCP5 TMDD1 CBX2 FABP5 ALDH1L2 BRSK2 ANXA1 ADGRE2 ZNF37A NEDD1 OR8A1 ASPG GRM1 CIB3 RAI14 TMEM154 SYNJ2 PCDH1 EPGN DBNDD2 LYL1 CLXN SH2D3A BOC COL1A2 PLA2G4B SCHIP1 ARHGEF2 FGF9 TNFRSF21 ELMOD1 HAS3 VIT CCDC50 B3GNT3 ATP11C SEC24C PTGR1 HIPK2 RUNX1 ZSCAN18 NDUFB5 CABLES1 FUT3 ARHGAP11B TNC MRPS26 PKIB SF3B3 MARVELD3 NRP1 SPINK6 AICDA MYADM TAAR6 ZNF577 MCF2L2 EVA1C GBP2 IGFBP6 TMC5 FRMD4B IL12RB1 ZNF600 B3GALNT1 COL13A1 OSGIN1 TRIM22 VCL NFIX RNF167 SLC4A3 NR2E1 VSTM4 NEUROD4 COL6A1 LGALS1 PDE2A SERPINA5 DEFB115 RAB22A PDYN KANK1 ZNF382 CEMIP2 C1QTNF3 PSD3 IRAK2 MYO1E ELAVL4 CAMK2B BLID HELZ2 ZNF83 DEUP1 LRP1 IQSEC2 CDA GSPT2 GEM OVCH1 WT1 PLB1 MORF4L2 ZNF91 MB21D2 SLC22A10 WASHC2A SHOC2 DYNAP ALK STXBP5 CNNM2 TRIM34 SMAD6 MAML2 NOX3 DMTN RNF113B LRRC8E NELL2 HOXC11 MLPH SYNE1 CPNE5 CCDC91 GRAMD1B LUZP2 TMEM200C NPNT IFI16 PLAU MLIP DAB2 KCNK16 MIMS1 GET1 ZNF449 B3GNT9 GPR87 ST8SIA1 COL12A1 TRERF1 OR2T12 TXNIP JMJD1C IYD ITGA6 MBP FAM228A GRAMD2B CCL17 MTNR1B POMC ZSWIM4 OR4K1 NRXN2 ELF3 CD55 DDX43 CYP46A1 RIOX1 POLR3A FER TRHR TMEM44 OAF OR4M1 CD1E RBFOX1 CASP4 FH MSN TOGARAM2 ANTXR2 MS4A15 HRH1 C8orf74 SMCO1 SERPINB8 POLL DDX60 PTPRH CABCOCO1 MAPK7 ZNF490 TP63 PI16 TMEM200A DCUN1D3 LMO7 PUM1 FCHO1 PGM5 MMP13 TRIM55 PPFIBP2 ZNF257 ZYX CTSB PCDH15 ZNF578 FOLR2 PSMD2 HAPLN1 CFAP92 RGMA ZNF670 NLRP11 EPB41L3 ZNF763 TRPM1 TRHDE P4HA1 MT1G TBC1D30 CTHRC1 FGF5 CKB NLGN1 C5orf52 GPR25 PLAAT5 MAJIN PLP2 ZNF677 LTBP3 ASCL5 SIRPD CUEDC2 ATP13A4 AHRR VSTM5 FGF12 RARS1 SORBS2 IRF2 BMP2 FLNA GALNT6 ABCA13 OOSP2 SLCO1B3 GTF2A1L GM2A MYO10 ZNF329 GBP3 RIMS1 NSFL1C LGALS3BP SPRED1 PAQR5 NBPF20 HDAC9 IL7R ZIC3

Column: 41467_2025_59381_MOESM12_ESM.xlsx-Sheet2-Supplementary_Data_10_Genesets_used_for_GSEA_analysis_and_colored_UMAP_in_this_study
Genes (110): BHLHE40 POU5F1 TFRC WT1 LDHA ALDOC CCNG2 LOXL4 KRT19 TFF3 KRT18 COL5A1 TEP1 HK2 CYBB STC2 KDR IGF2 AURKA EPO GPX3 TCF3 GYS1 IGFBP2 TGFA LEP BHLHE41 BNIP3 GADD45A GPI ZEB1 ID2 PGK1 PLAU CP IGFBP3 CA9 IGFBP1 CXCL12 AK3 FLT1 MMP9 TF FN1 ADM DDIT4 ENG CCN2 LGALS1 NT5E SNAI2 RORA ANGPT1 FECH SNAI1 LRP1 VEGFB MYC SLC2A1 LOX PGM1 ADRA1B KRT14 ALDOA NR4A1 NOS3 ANGPT2 BCLAF1 CITED2 BNIP3L VEGFC ENO1 PFKFB3 MMP14 TERT TGFB3 CXCR4 MET EDN1 TWIST1 ABCG2 VEGFA SOD2 P4HA1 LOXL2 PFKL SLC2A3 PKM ANKRD37 PDGFB MMP2 L1CAM SERPINE1 HK1 NPPA PLAUR CD99 ANGPTL4 NOS2 GAPDH VIM MMP1 CTSD PROK1 ETS1 HMOX1 CTSC CDKN1A PGF ZEB2

Column: 41467_2025_59381_MOESM15_ESM.xlsx-Sup_Fig_7-Unnamed_7
Genes (11): JAK2 IL1RN IRF1 APOE UQCRB NDUFA12 CD80 MRC1 SPP1 TREM2 NDUFAB1
